Paper: PMC9337876
Source: Rummagene, which extracts columns of genes from supplementary tables. Genes are given as human symbols even where the study used another organism, and not in the table's order.

Column: fgene-13-940736.nxml--Breed
Caption: Genetic diversity parameters are presented in **Table 1**  Genetic diversity indices for native Croatian sheep breeds. Ho, observed heterozygosity; He, expected heterozygosity; FIS, inbreeding coefficient; FROH>2 Mb, genomic inbreeding calculated for ROH length over 2 Mb; Ne0, current effective population size. Each breed is represented with a three-letter coding: DRS, Dubrovnik Sheep; LPS, Lika Pramenka; DPS, Dalmatian Pramenka; PIS, Pag Island Sheep; RIS, Rab Island Sheep; CIS, Cres Island Sheep; KIS, Krk Island Sheep; ISS, Istrian SheepCISDPSDRSISSKISLPSPISRIS
Genes (6): PDSS1 IRF6 CDIPT RASL12 CISH UHMK1
